Source: Rummagene, which extracts columns of genes from supplementary tables. Genes are given as human symbols even where the study used another organism, and not in the table's order.

Genes (19): CD14, DNA2, LAG3, CD28, SMAD2, SDC1, TIGIT, CD274, IL10, IL3RA, B2M, PVR, CD8A, CD4, CD47, CD163, PTPRC, VEGFA, CD68
Column: 10565_2025_10056_MOESM1_ESM.docx-1-Marker

Paper: PMC12174242
